Paper: PMC5343844
Gene lists read by software from the paper's tables and supplementary files (Rummagene). Names were converted to human gene symbols, whatever the organism studied; row order is not kept.

Column: ijms-18-00308.nxml--Risk-category
Caption: high-penetrant/high-risk genes mutated in familial cases are currently subjected to genetic diagnostic screening programmes (**Table 3**)  Overview of the most common cancer syndromes. The high-risk genes are indicated and also the lifetime cancer risks conferred for distinct sites. This table is not an extensive and comprehensive review of the literature about cancer syndromes, which is outside the scope of this studyOvary7.3BRCA120MLH125–6115–20ATMCHEK2PTENAPCCDH1BMPR1SMAD4TP53CDKN2A 1MUTHYSTK11RBSCG5 GREM1RAD51DCDK4NBNNF1AXIN2MEN1POLE, POLD1VHLAPC, MLH1, PMS2
Genes (78): ABRAXAS1, AKT1, ALK, ATR, AXIN2, BAP1, BARD1, BMPR1A, BRCA1, BRCA2, BUB1B, CDH1, CDK4, CDKN2A, CHEK2, CTNNA1, CTNNB1, EPCAM, EXO1, FANCC, FH, FLCN, GALNT12, GEN1, GPC3, GREM1, HOXB13, KIT, MAX, MEN1, MET, MGMT, MLH1, MLH3, MRE11, MSH2, MSH6, MUTYH, NBN, NF1, NF2, NTHL1, PALLD, PDGFRA, PHOX2B, PIK3CA, PMS1, PMS2, POLD1, POLE, PRKAR1A, PRSS1, PTCH1, PTEN, RAD50, RAD51, RAD51B, RAD51C, RAD51D, RET, RINT1, SDHA, SDHAF2, SDHB, SDHC, SDHD, SMAD4, SMARCA4, SMARCB1, STK11, SUFU, TMEM127, TP53, TSC1, TSC2, VHL, XRCC2, XRCC3

Column: ijms-18-00308.nxml--Gene_Mutated
Genes (18): APC, ATM, AXIN2, BRCA1, CDH1, CDK4, CHEK2, MEN1, MLH1, NBN, NF1, PTEN, RAD51D, RB1, SMAD4, STK11, TP53, VHL
